Paper: PMC11717055
Gene lists read by software from the paper's tables and supplementary files (Rummagene). Names were converted to human gene symbols, whatever the organism studied; row order is not kept.

Column: FSN3-13-e4668.nxml-TABLE_1-Genotype_code
Genes (8): BAG6, C6orf47, CLIC1, GPANK1, MSH5, PPT2, PRB3, WHR1
